Paper: PMC12375429
Source: Rummagene, which extracts columns of genes from supplementary tables. Genes are given as human symbols even where the study used another organism, and not in the table's order.

Column: jcvtr-17-109-s001.xlsx-Table_S1_GTR_OMIM_genes-Kidney_hypertension
Genes (49): ZFHX3, HCN4, GATA3, PIEZO1, MTHFR, ATP2B1, LEP, ADM, MED13L, MOV10, BMPR1B, ATP13A3, EDNRA, ANK2, SV2C, CAPZA1, MECOM, PRRX1, ADRB1, KCNJ2, TGFA, ECE1, SH2B1, SMAD9, SOX11, CACNA2D1, CACNA1D, SCN1B, JAG1, NF1, CASZ1, ADD1, NGF, PFKFB3, SLC6A2, SCN2B, HSP90B1, MYO1D, ENPEP, SOX6, ADRA2A, KCNK3, KCNN3, CBLN2, GNB5, BMPR2, PLXNA4, MAML2, KDM4A

Column: jcvtr-17-109-s001.xlsx-Table_S4_final_genes_miRNAs-8mers_of_GTR_Genes_common_with_GSE41177
Genes (38): HSP90B1, MYO1D, GATA3, GNB5, ECE1, EDNRA, KDM4A, PLXNA4, ATP13A3, SLC6A2, MAML2, ANK2, CAPZA1, SH2B1, TGFA, SV2C, ADRB1, CASZ1, KCNK3, ADD1, JAG1, PIEZO1, SMAD9, CACNA2D1, SOX11, MTHFR, LEP, SCN2B, KCNN3, MOV10, HCN4, PRRX1, BMPR2, MECOM, ZFHX3, MED13L, SOX6, NGF
